Paper: PMC9357191 (part 24 of 28)
Source: Rummagene, which extracts columns of genes from supplementary tables. Genes are given as human symbols even where the study used another organism, and not in the table's order.

Column: cir-22-0040_supplementary_tables_s1-s7_suppst1-7.xlsx-Supplementary_Table_S3-Unnamed_165
Caption: Click here for additional data file
Genes (478): CPM, FAM20C, CUL7, KANSL1L, PCTP, NDST4, TUT4, SLAMF1, GSR, NUSAP1, ACSL5, CFAP73, DHH, CISH, CPLX3, MANEA, GNB1L, CD7, SH3GL3, PARPBP, SLC19A1, MT2A, RARS1, DAPL1, FEM1C, GSTK1, SKP1, TRAK2, HSPA4, PDLIM2, ZMYND15, IFIT1B, IL6R, RPS19BP1, SAR1B, BACH2, ATP2A2, GABRG2, LBH, H2AZ1, RABL6, EIF4G3, EMP1, H4C14, TNFRSF1A, CD2, ACKR3, RSU1, GTF2E2, MBD5, PNPO, TRAPPC2, SYNPO, DNTT, POLR3H, SLC11A2, REPS1, CELSR1, SHH, MOAP1, HEATR3, ZNF341, PLP2, ANGPTL4, MKRN2, SHCBP1, IGFBP4, CCR9, B4GALNT1, PGAM5, FCHSD1, RFTN1, CLDN5, STOML3, GLYCTK, TMEM245, FAM89B, SLC35E2B, ARFIP2, ATP5IF1, MET, CAPN2, EED, WNT3, NFIX, RASL12, PPARGC1B, PVR, CNTN5, UBE2F, MYO7A, C2, RAP1B, CD36, ZNF571, MRPL42, MMGT1, PHF21B, TNFRSF1B, ATOSB, PRL, ZNF638, MAGOHB, PSMD5, TMOD3, ATOX1, ROS1, NCBP2, SNTB1, IFT140, GALE, TYSND1, ARHGEF2, MDM2, SKI, ATAD5, PHF1, MINDY2, TRIM33, PRKAR2B, CD38, RTN3, CIART, KIAA0040, CEP68, TM4SF1, TNFRSF10A, SAFB2, EIF4H, SPR, ETFB, PCNX2, DTD1, CRTAM, SLC30A5, CCR3, COX8A, CNOT8, RFLNB, SERINC1, ATP1B1, PLAUR, ZFP36L2, HES6, DUSP5, HSD17B12, SORD, CUL3, NCS1, RCE1, CAMKK2, HMG20B, SMPDL3A, TTF2, FARSA, CCL19, PCGF2, CST7, ANXA5, TLK1, AGO3, LEP, HSF5, ETHE1, POU4F3, ADGRE1, ARID1A, TTLL5, THAP11, KCNE3, IQUB, PNPLA7, GSTM1, LTBP3, TIA1, SVEP1, ATP6V0A1, MYH7B, SPTSSA, DPP6, SELPLG, PRPF31, VIPR1, C5AR2, LGALS1, IL15RA, FPR2, EPG5, FOXO4, PCLAF, ZMYND8, PIK3C3, RFC4, S1PR4, CENPO, GARIN3, GSC2, EIF1AX, FSCN1, AGT, KCTD12, KDELR2, IRX3, LIMS1, KANSL2, ELP6, PPP6R1, MOB3A, PCBP2, PECAM1, RETREG2, DSTN, DHRS1, RAD51C, IFRD2, SDF4, RSPO2, MAP3K8, CLCN4, FBXO34, DPY19L2, TIGIT, SLAIN2, RNF128, SNX9, POLQ, GMIP, B2M, EHD4, PIGN, INPP5K, RBM22, UBE2E2, PNRC1, DCTN1, TRAM2, SPECC1L, MOB3B, CKAP2L, APOBR, CDK5R2, ELL2, PER1, TKT, RCC1, HSPA1A, FEN1, TNXB, S100A10, NSUN7, USP24, NCF4, TRAF1, CASC3, TAF2, PRR12, KCNC3, ABCB1, BDKRB1, GNL1, MXD3, GTF2A1, HUWE1, PLEKHA5, KCTD14, MRPS18A, C2CD3, ABTB3, PARP14, DPH5, HEG1, LIFR, RPS19, ATF3, HIP1, CCDC122, GRIK1, PSENEN, SORL1, RRBP1, RIDA, THRA, HDAC5, KLRC1, PPCS, ASPA, NECAP1, NFATC1, GIGYF1, KCNK12, KIAA1614, GBP4, AEN, PDE1C, EPSTI1, TNFAIP3, AFG3L2, DNAJC12, CD164, CHEK2, CCDC34, SBNO2, CHPT1, VAV1, CERT1, MIP, RICTOR, PELI2, ADGRA2, PATL2, EIF4G1, EMC2, ZFP36L1, MFHAS1, DIAPH2, YPEL3, RGS3, HECW1, FH, EPOR, CCND2, MAGEE1, DCPS, HINT1, TCF4, RPL26, KIF5C, IKBKG, ANGPTL1, EMILIN3, SEC23IP, FBXO3, IFNB1, TMEM230, GPR25, IL15, AHR, ITGB3, TCIRG1, PRKN, EPS15, YIPF2, BRCC3, XDH, TTC39B, SGSH, APP, ZDHHC2, CD84, GNAL, NAGLU, IER2, KRTAP21-1, UPF3A, DTYMK, BTBD6, IL36R, SCARB1, TADA2A, NRXN3, ZNF146, MYLIP, POLD1, CKS1B, MYC, FOLR3, DNASE2, C1QL2, ATP6V1A, HSF2, SOD2, UCHL3, MCU, HDGFL2, THAP3, SPRY1, SPAG5, NOC2L, MCM5, PRR23A, NOAZFP, PPP1R3F, DNMT3L, ATP1B3, MCM8, ZCCHC17, PLEKHM3, TASP1, IL12A, IGFBPL1, STK4, CCDC12, EPS8, CLCN6, C1QBP, FAM162A, RARS2, RPA3, TSPAN31, BSND, UBA7, DUSP11, PRR3, SFXN3, RBM28, SPATA1, U2SURP, CYB561D2, MTHFD2, LMBRD1, ARB2A, FAU, RAB3D, TNFSF14, CAPSL, PSMD12, SH3BP1, ZNF428, PSMB2, TRIM5, KCNH1, RTN4, WNT11, CRTAP, PML, EOGT, TK1, ZC3HC1, ATG2A, HACD3, DTX1, TREX1, MEF2C, ITGB7, SMARCD1, XYLT2, RAD51B, SCP2, PAM, AATF, CFAP91, UACA, NME3, SLA, IL17RA, NHP2, FBXO42, PRDM1, RNF167, ADCY7, EBAG9, TUFM, TUSC2, PDLIM7, DAXX, SEMA4C, IL10RA, ACTR1B, GK3, SGO2, C1QTNF12, MAEA, ZNF680, TTC33, FXYD6, EPHB6, PPP3CC, IRF5, AGO2, RHOH, PRDM5, PUM1, HOMER1, DPEP2, APOBEC3B, METTL27, NKAPD1, LATS2

Column: cir-22-0040_supplementary_tables_s1-s7_suppst1-7.xlsx-Supplementary_Table_S3-Unnamed_166
Caption: Click here for additional data file
Genes (482): TRPV2, CSTF3, IL13RA2, MID1IP1, C4orf17, DIAPH2, ITM2A, BMP2K, TM2D3, ZNF672, ZNF764, CTNNA1, CD274, EEPD1, HAUS7, SLFN5, KPNA2, DRAM1, CDK8, ZFAT, PTH1R, OARD1, MRPL41, NKAIN1, LCK, CXorf49B, SCMH1, NSUN2, GCM2, APOOL, GOSR2, GPR83, C3orf22, TFDP3, CXCL2, BAIAP2, SATB1, VMP1, PSMA1, LPAR6, MEF2A, DAG1, ABCB1, NDUFS6, FLACC1, PLA1A, SERPINE2, PLSCR1, TLE5, RAF1, PGLS, FHIP1B, RNF19B, PITHD1, CD28, MRPS24, GTF2B, HEPH, TNFRSF8, ITGAL, L3MBTL2, EPN1, NRP2, ZC3H10, IL2RG, RFXANK, CAND1, POLD2, PPIG, ZNF266, PTTG1, ARL6IP4, ROCK1, DYRK4, DRD4, FBF1, FGFR3, CHD8, SLC43A2, CARHSP1, SLC25A53, METTL9, GPR183, ARID5A, PIK3R3, ESYT2, SNRPA, SLC46A1, IL1A, GTF2H4, VPS4A, DNAI7, MRPL34, CMC2, KATNA1, FBXW8, POLA2, SHOX2, CCDC126, NBR1, GDF11, CHGB, PRR13, GSAP, GINS1, EXOC4, KLRC2, MYL1, IGFBP1, PRG3, QPCT, DAPK2, SLC25A36, MRPL52, NAAA, SLC25A47, F2RL1, DTD2, NUMA1, TIPIN, GPR137B, PNPLA2, CDK1, PDCD2, ZW10, CHAF1B, ARHGEF4, AKAP19, REL, PMFBP1, MARCKSL1, DLGAP4, LYRM9, FPGS, COLGALT1, SSR1, ZC3HAV1, PURA, MS4A1, METTL17, MACIR, FMO2, MSRA, DPM3, PRPS1, SETD3, BLMH, GPSM3, SLAIN2, RPS15A, GPD2, ZBTB43, PEX13, TYMS, ETFB, STK39, BRWD1, MRPS18C, ZNF652, PAXX, UBAC2, HCRT, CAPN1, PCCB, SH2D6, LARP7, CYP1A2, TASP1, MCFD2, PCSK9, NAA20, LSM12, CCL20, HLA-DOA, SUV39H2, GZMB, IL12A, KLF2, GAPDH, EML3, EBF1, PPFIBP2, ATP2B4, ARID2, CACNB1, DTNB, SIDT2, TMA16, DGKE, CREB3L2, TTLL11, GNG12, PI4K2A, FBXO22, TSPAN31, ITM2B, THOC6, MYH9, GPANK1, IL17RA, ADAM21, STAP2, PGD, PTPRG, TRAFD1, ECRG4, SLC17A4, RAB2A, DPP7, IKBKE, AURKA, ZNF280A, PCBP1, RAB3IP, APOBEC1, ALDOA, RNF138, RABGAP1L, FER, TIA1, SPDL1, RPRD1B, TTR, NRIP1, CARD10, KCNIP1, NR4A3, MEA1, SSBP2, TACC3, GEM, ALG10, RNF183, SLC7A1, S100A11, PDIA6, ZNHIT3, LAX1, S1PR5, ABO, AGAP1, ECM2, PHF8, ARMCX4, EYA3, IQGAP2, WNT7B, CCT4, HK3, KANSL2, BNIP1, EML4, IRF9, SH3BP5, CZIB, MRPS25, EGR2, PRDM1, ECSIT, RIBC2, HELQ, LAIR1, RFC5, ID4, YBX3, DYNLT2B, PXYLP1, EIF4EBP2, CSRP2, KLHL11, GGA3, GNPDA1, MRE11, ARRDC1, PITRM1, MCAT, CCDC6, PALB2, ZNF331, SLC35E3, NFE2, SMIM14, IDH2, RAB31, OAS2, SLC6A12, MINDY2, COASY, PLXND1, NDUFV1, EIF4H, CD109, NPTX1, ESPL1, ACAA2, NFE2L1, GABRR2, OAS1, ZBTB14, YPEL3, TTC33, STMN1, MOBP, VWA7, CLK4, TMPO, CSRP3, RAB1B, TMPRSS11E, RPL30, FUCA1, MLLT6, NIPSNAP3A, FSTL3, TSPAN13, CNPY2, XDH, LIMD2, SLC38A6, ST6GALNAC2, TP53INP1, SIRT2, CDH20, SH3BGRL, NRGN, CYBC1, TAF6, POU2F2, GNA14, TCERG1, S100A10, HPF1, CDRT4, GBP2, UBE2C, EIF4B, DNAJB14, H2BC5, ZSWIM3, BLVRB, UBE2H, PTGIR, ALG14, PTGES2, VRK1, MCM4, LZTS2, DBNDD2, VEGFA, MED20, PLCB4, PARP2, BZW2, GMNN, PRMT5, HSD17B7, ITGA6, RBX1, ZNF573, TBC1D30, LIX1, IL7R, XPO7, RGS14, TSSK2, HS3ST3B1, SACS, ZYG11B, SURF6, PIM2, GLA, FARSA, SNX24, CEP152, APP, VDAC3, NCF2, HSF5, TTK, AP1G1, EEF1E1, MAST2, SLC18A2, FUNDC1, RALGPS2, DOT1L, AKT2, INHBA, PTBP1, OR1A1, SLC12A3, FBXW4, RPL35, MTPN, CD300LD, PIK3CB, RPS29, PDLIM1, AFF1, PDE7A, NCAPD3, OTOF, DTX1, MCM5, RPS11, PID1, FAM110D, PIGY, NXF1, TUBA1B, LRRC1, GFI1, CBX5, UPP1, NRTN, CCDC24, DGKA, SOCS1, DDX5, RTP4, BUB1, NFKBIZ, EMILIN2, PRSS16, TBL3, TMEM147, COL27A1, ETFRF1, PPP1R14B, TST, GML, KLHL14, EPM2AIP1, ZER1, EFNB3, POU2F3, CES1, GALNT10, AMBRA1, CLEC1A, GPHRB, MAFB, PSMB7, CYP8B1, SIPA1L2, BCR, ANKRD13A, MAB21L1, CPSF7, RIN2, UBE2NL, MTFR2, CYB5D2, LYST, HCAR3, PEBP1, ZFYVE28, SLAMF6, SERPINB1, CCNE2, CD276, CNNM2, UCHL3, RETREG3, CHEK2, BTLA, CCDC91, MAPK6, DNAJC18, LHCGR, RHOQ, DCLRE1B, ART4, STARD10, IFITM10, TMEM120A, HSPA1B, NKTR, ADAR, RGL1, INPPL1, LSM7

Column: cir-22-0040_supplementary_tables_s1-s7_suppst1-7.xlsx-Supplementary_Table_S3-Unnamed_167
Caption: Click here for additional data file
Genes (476): IMP3, PIGK, TCP11L2, VGLL2, UXS1, GSTM1, FUS, MAPRE3, GM2A, KCNMB4, MAN1A2, CDKAL1, GNPNAT1, USP5, CTSB, CCDC28B, NUP37, ITM2B, HSD11B1, DCAF13, PDE3B, NTN4, LDHA, FIRRM, GALNT3, RUBCNL, RETREG1, RSAD2, CTRL, MMP13, AKAP9, FAM162A, LYL1, CXCL2, FAM185A, GABARAP, ZC3H11A, BPGM, SLC71A2, STK38, TDP1, GABPB1, BARX1, MYO1B, ZNF251, VWA7, NLRP1, PRCP, PIK3C2A, SLC16A8, IRAG2, PPDPF, NSG2, PSME2, NOL11, KLK8, PDCL3, OPTC, WNT2B, TTR, PERP, ENPP3, MAN1A1, TBC1D30, SRPX2, CD55, BRMS1, SPSB1, ARHGAP22, VCL, FLG, PGAM1, WSB1, TBC1D31, GPX2, XAF1, BCL2L13, KALRN, LYN, FCGR2A, FGF6, EVI5, WEE1, IFT52, TLX2, TBC1D2, RGS19, DPEP1, GYPC, RORA, LZTFL1, CDCA5, PDGFRB, UBE2L3, POC1A, HIP1, SRGN, NUP205, RALGPS2, MDN1, FOXA2, COA3, PURA, IFTAP, MAPRE2, GCLM, SAT1, MED28, MBP, CARD9, INIP, NTPCR, EPHX2, MRPL55, TNFSF10, EMID1, CELSR2, TAB1, RNF186, SWAP70, UBE2B, ITGB3, RAB8A, IFITM10, BCL2L2, TMEM109, AHI1, DNAJC5, RNF19A, JADE2, PAPSS2, QPRT, BCL3, ATP7A, PRDX4, GGH, MYORG, CYB561A3, SPTBN1, MYBPC2, SLC75A1, FLVCR1, IGFBP7, ZNF875, DKK2, ITIH1, CRISP3, RFC2, AVEN, ARHGEF12, SNX4, KYAT1, CSNK1G2, NCOA1, INTS11, AP2M1, ATOSB, MAL, TENT5A, ATAD2B, MCCC1, ATP2A2, MFHAS1, KLHDC2, MMEL1, GNB4, SHISAL2A, RAPSN, CBX5, HPCA, THAP3, LPP, ELF2, EVA1B, MRPL48, MTRR, B3GLCT, CYP2E1, CYTH1, SAP30, ZDHHC18, CYB561, LIMD1, SND1, MFF, CREB5, PLAGL1, LIG1, COMMD3, PPME1, DTWD1, OR8D2, ZNF134, IMPA2, SORCS2, CASR, OFD1, ADGRE1, STAT1, VBP1, RBM39, CCDC81, DCUN1D3, MRPL17, PLPP5, LMNB1, PLPP3, LRP5, S100A14, DIABLO, TLR7, SH2B3, EDA, EPAS1, TKT, ARL5C, CLIC4, CKAP2, MAD2L1, BRPF1, NUDT7, TRIM33, ARFGAP3, TMEM127, MT1HL1, CHAD, UCK2, ATP5PO, CRELD2, TMEM144, PAPPA2, FMO5, SLC25A24, RPL22L1, HNRNPUL1, SS18L2, SLC22A5, PADI2, FCHO2, RFC3, SCAMP5, PRPF6, PPM1F, LYRM2, PRSS23, GBP2, UBALD2, STX7, MCOLN2, TXN2, C1orf122, STAP1, CD82, RIDA, ZYG11B, DTYMK, BUB3, INCENP, AIDA, ATP6V0A2, MMP24, SLC66A3, CTNNB1, RMND5B, MAP4K2, MLLT6, PHACTR2, TRIM15, KCNE4, PARD6B, PHF13, TP63, BLOC1S4, BCL2A1, VPS4A, ANKRD12, CUX1, RASGRP2, TBC1D1, PPAN, NPHP3, ARHGAP21, HNRNPLL, PAQR3, STRN3, CCR7, SFTPC, BUB1, CCDC57, CCDC34, APOBEC4, GPR27, DMXL1, ZNF844, FKBP1A, HLA-DMA, UBXN2A, KLHDC1, RAB4B, ZUP1, GRIN1, SCN3A, COQ10A, RHBDF2, MANF, SUN2, SLIRP, ATMIN, CHD3, RUMY1, CRCT1, SNAP23, CSF1R, ATP5MC3, MYOM1, ATG10, PEPD, DNAJB11, PML, TMX4, TERT, AMPD2, SNX12, RMDN3, CARS2, KBTBD11, MAST4, SIPA1, POLD3, NAA16, EVI2B, DDX46, CFP, CTBP1, DENR, GJB2, VMP1, PPP2R3A, STK38L, ADGRL2, PTPRK, SLC12A7, RNF213, UTP14A, FEN1, OSM, NETO2, GATA3, RGCC, FAM163A, CWH43, SYNE1, TIMM10, HAND1, NOD2, PPM1M, CYTH3, APBB1IP, FLAD1, ESRRB, SLC11A2, RNMT, STAT5A, PGK1, NCOA5, RBM10, CLIC1, IFIT1B, CEP120, RASGEF1A, BSPRY, CFAP20, GNA12, NPL, AXDND1, RAMAC, RPLP2, ZC3HAV1, RNF10, LTV1, TREM1, LEPROT, NME4, SOX5, ITM2C, AOAH, MKI67, ADAM11, ATP11B, HDAC6, MED8, ZHX3, PGLYRP4, NIPBL, ABHD14B, MRPS34, LHX1, SPTAN1, ZMAT1, OSGEPL1, CTNS, AKAP19, NECTIN3, MYADM, BATF3, ELL3, TLR4, RPL3, KCTD8, MB21D2, ANKS3, ANLN, RPUSD4, SNX3, PAFAH2, NQO1, ASH1L, PTGER4, MED6, CCNE1, FAAP20, IFI44L, C8orf58, NARF, CCNB2, CLSPN, TNFSF11, STRBP, RABGGTA, LILRB1, IGFBP4, LST1, ELL, ZNF28, FREM2, OIP5, CTRC, NCALD, GPATCH4, TRAT1, MPV17, MRPL23, RHOB, NAA50, RBM18, CLCA2, RPS27L, CCDC12, ABCF1, KIAA0040, LIPT2, KIDINS220, PHKB, EEPD1, TMEM147, PSD4, ITM2A, MYH9, TLE4, MGA, TRIM41, PGLYRP1, MROH2B, S100A10, TEX12, ELOF1, ASGR2, TPK1, MAPRE1, RPGR, TMEM258, THY1, ZNF318, RSRP1, ZNF304, RASAL3

Column: cir-22-0040_supplementary_tables_s1-s7_suppst1-7.xlsx-Supplementary_Table_S3-Unnamed_168
Caption: Click here for additional data file
Genes (477): FGD2, GSTT2, MRPL23, SERPINI1, TNRC6C, TNIP1, DNAJC28, BMX, IL12B, MYC, TRAPPC14, SHOC2, CARD8, RPS14, PRRG2, TTK, HFE, CORO2B, HSD11B1, VARS1, MSH5, GIMAP7, ARL5B, IP6K1, ATF6, ARHGAP6, DNAJC9, CLIC4, SMYD2, GNB5, RIOK2, DHRS7, FNTB, ARMCX6, CYFIP2, ACSS1, KLHL13, CAMTA2, CSF3, PTDSS2, RFFL, CAPN6, TAX1BP3, BUB1, GATA3, MFSD12, SLC44A3, URB2, POLD2, CELF1, PPAN, CX3CR1, ICAM1, BEND3, TUBB, ARHGAP26, MEX3C, SKA1, COA3, THBD, ARHGAP19, MYO6, SCML4, TP63, CASP4, POMK, ADGRG3, AKT1S1, ACYP2, PALM2AKAP2, PARP1, UCHL3, PYHIN1, ANKRD52, SECTM1, PRDX4, CYFIP1, IL38, MAGED1, BCL2, FCGBP, ELAPOR2, GPS2, RNF167, PF4, PARN, NR1H2, CRTAM, PPM1E, SFRP2, LTK, IL18, GTPBP1, DGCR6, APEH, APOM, DDX18, PFDN5, ZBTB7A, LELP1, BATF, LPCAT1, CLEC1B, CCRL2, WDR75, MALSU1, MAT2A, HPSE, PTTG1, GPD2, PRDX6, SRP54, SKIC8, CCR9, PFKP, SLC9A5, PAN2, PIGP, FAM89B, ATP1B1, C1GALT1, GAS2L1, CFAP97D1, TMA7, RMDN2, NEK11, BET1L, RTCB, SLC27A3, LGALS1, CAMSAP1, PRDM14, TRAF5, LMBR1L, CLTC, INSYN1, MRPL37, ANP32A, DDC, CYP7B1, MPP1, KLF7, DNM3, MAN2A1, SRA1, SLC67A1, IL12A, MCM3, IZUMO1R, CENPQ, SQSTM1, PELI1, PARS2, FAM107B, GPN1, OXSR1, MRPS30, SUN2, MCCC1, PSMB9, RINT1, ANGPTL2, SLAMF1, SETD6, TLE1, MED25, PTPRN2, KCTD2, NCOA2, RGS3, CASP1, HBP1, ZNF212, KHSRP, TASOR2, RAB20, HOXA1, MRPL3, BPTF, WDR1, PHF3, WDR46, RB1, DCAF15, CREBBP, RABAC1, ANGPTL4, UBL4A, LCMT1, SUDS3, DDR2, CD164, RAD52, ACOT9, IRF4, CLEC2B, KCNJ8, CLNS1A, TBC1D28, GPRIN1, TIGAR, TUBG1, TSPAN31, FLI1, IRGM, ZNF571, ZNF415, SLC71A1, EMCN, MCCC2, MAML2, TLE6, PDIA4, THOC6, USP45, METTL4, AMPD1, WDR55, BRCA2, TRIM41, SIRT3, MYL6B, FREY1, PON3, IRF9, STK26, CDC45, MCM2, DAPK1, PTCD2, DNAJB11, GPSM2, FRAT1, TMBIM1, ZFHX3, BTD, MTHFD1L, YBX1, RWDD4, LMAN2, DOCK6, CACUL1, CCL5, ARF6, PDCD11, TUBA1B, FPR1, HSD17B8, SERPINB1, PRKRA, LMO4, RBPJ, PARP16, COL4A1, NR2C1, HASPIN, CA2, PSMB8, IL6, SH3PXD2A, RAPGEF4, GGT1, TRIM34, IL10RA, PCLAF, MID1IP1, ACOT12, CHST12, CLCF1, ACTN1, PRSS36, DCBLD1, RPRML, HIF1A, MRPS18A, SQOR, RUNX3, DMKN, ABHD17B, NR1D1, PRAMEF8, TRAF6, SLC25A16, RARS1, SLC38A1, DOCK1, HACD4, EPHX3, TFAP2C, ISLR, VWA2, MATN1, DRC9, LOXL4, CMC2, STRAP, SEC11C, EN2, RANBP1, TKT, CREB5, UBE2L3, SPRY1, ASB7, DTX1, STXBP2, CEBPB, CD81, ABCD4, CNGA1, PLXNB2, CKAP2, IVNS1ABP, SLC25A17, STAT6, N4BP2, ADGRF1, UBAP1, B3GALNT2, CD5L, SESTD1, DUSP10, EBNA1BP2, SNRPA, CDC26, PRKCA, HADH, AKR1C3, PNN, KCND1, KLHL24, SMAD4, CISD1, RWDD1, SLC25A1, GNPTAB, PPIB, SHD, ZNF354C, MYBL1, TSG101, ERG28, CXorf51A, NUP62, PRG3, MYO9A, ACER2, RANBP3, ADAM30, YBX3, MAPT, PRDX3, GLRX, CADPS, KLF9, SPACA6, YOD1, RNF19A, NEIL1, MGRN1, CCDC92, ERCC6L, RMP64, GFI1, CHI3L1, PSEN2, ANXA4, PCLO, KCND2, FPR3, NDUFS3, DAPK3, NDUFB5, ALCAM, CLXN, FCGRT, TNFSF8, ZFP91, KARS1, CD36, IFNGR1, UTP11, PAPOLG, SLC29A2, ELF2, XDH, EPS15L1, TFR2, MRM2, ITGB3, CRACDL, MYBPC3, ATP8A1, RNH1, CHFR, TLR7, ZBP1, LRRC23, TRIAP1, FBXL5, CXCL12, ISG20, KRT81, FCRL1, CARNS1, UBE2I, FASLG, HGSNAT, ADGRL3, ENPP7, CHAF1A, TARS3, DCTN4, CKS2, AGPAT5, RPS20, KLC4, MINDY1, TFDP2, WNT10B, PHLDA3, PLEKHA3, CDK14, EML5, KMT5B, SLC15A1, GNG7, ISG20L2, CCHCR1, MT3, RAB34, GLIS2, RAB11FIP2, KLRK1, HDLBP, GABBR1, CYRIB, GABARAPL2, ZCCHC2, GIP, TTF2, NDRG1, HLA-DMB, ARHGDIB, SET, NEUROD4, IMPDH1, NFATC4, GAD2, CD96, AGPAT4, MRPS22, HDAC11, GARRE1, GZMH, FHL1, ATP7A, EOMES, ENO1, SPO11, ZHX2, XPC, B4GALT6, GAS2L3, DCN, BBLN, BMPER, HPCAL1, TMEM229B, NUP205, NR4A1, CST7, UBE2S, DTNBP1, INPP4A, HNRNPF, USP33

Column: cir-22-0040_supplementary_tables_s1-s7_suppst1-7.xlsx-Supplementary_Table_S3-Unnamed_169
Caption: Click here for additional data file
Genes (480): EVI2B, ATG16L1, SPATS2, CDYL, LRP8, NDUFAF1, GZMB, UBQLN3, JAM3, PSPH, RSPRY1, SLC66A3, PCDHA12, RPRD2, PHF5A, APBB1IP, NCAPH2, CLCN5, TMEM268, XCL1, PLA2G2A, BCL3, FKBP1A, CPAP, STAT2, CYFIP2, P2RX5, ABCE1, RARRES2, FNBP4, TBXT, ZC3H12A, DAPP1, NIBAN1, UBE2V1, HAS3, GCLM, EEIG1, INPP4B, MTNR1A, DENR, CIITA, NDFIP1, CELF3, DRGX, CEBPB, ICMT, PRKAB1, MTLN, RNF115, ZNF644, TWF2, JAZF1, IL1A, BIRC3, SLC18A2, APH1B, S100A9, SLC22A15, GNA13, UNC119, FAM169A, SLC2A3, CD300LF, ALG14, TRIB2, CD37, SPR, PIK3C2A, FRMD8, KLRB1, IKZF3, IRAG2, MRPS27, MAN2A1, CCKBR, RAP1GDS1, ZBTB44, KRR1, RAB31, KPNA6, PRXL2A, PSMD11, SPMIP3, MPP1, MAP1LC3B, PHF13, MICAL1, NR1D2, NCF1, SLC4A4, ANKRD50, GPN3, COX18, SDC4, AMHR2, PRDM1, PLEKHA2, CLCN3, REST, GPR34, UBA7, ARG1, NLRP12, RFC5, SRD5A3, TLE1, TEX10, ADAMTS10, TPPP3, SLC67A1, ITM2C, KRT76, SYTL3, TRMT61A, FBXO9, MAP3K3, PRKAG2, CD27, MYL12B, ZC3H12C, C21orf91, GABRB1, HDGF, CCSAP, GSTT1, SLC6A6, RRP15, ACKR3, CKS2, CATSPERD, AK7, HLX, TOMM70, HMGB1, TRNAU1AP, SPTSSA, CAVIN4, CHD3, FANCE, FMNL3, CDCA5, DDX47, DLG1, HMMR, PIK3R5, PDK1, CDIPT, TGM3, PRF1, NHSL2, OTOR, TTC4, NOAZFP, FAM241A, AHCY, RAMP1, SKI, SLC7A6OS, TRAK2, CFL1, HTATIP2, MAPK12, CD5, PLCL2, GPR85, IGFL2, CD2, SH3BP2, ERP27, KIF22, H1-4, RFTN1, FAAP100, KIAA1217, SLC1A3, HTR1A, MLYCD, FOXJ3, SSR4, TRIM39, TTC39B, UBE3A, CCDC167, CWC22, SPAG7, ZCCHC4, CD22, PCSK5, GIMAP5, TOR3A, FBXO32, APOBEC3B, PRRG4, CYTH1, TGDS, SMARCA2, FETUB, MUC1, DDT, ANKRD28, NME1, BATF3, DRAM2, MAP2K6, GPR183, SPEM1, DDI2, MAML2, TLE5, WDR83OS, LYZL6, EFHD1, CRK, STT3B, CKAP2, SIRT3, WEE1, USB1, TMEM234, LMO4, SLC16A4, CCNG1, CBR1, DLX1, GMNN, SLC25A36, PEX11A, MACROD1, IL32, IMPA2, ARHGEF18, RNF150, PATJ, ZNF655, VIPAS39, HSD17B8, SARAF, IL4R, MBTPS1, CDIP1, RPS27A, PDE4B, DDX1, FASTK, TNNT1, H4C2, CD1B, IFI27, LMAN1, SCML4, LCAT, GLS2, SLC2A8, CD1D, CEP97, MAP2K1, PRKACB, GTF2I, RPA1, NSG2, WDR81, PECR, RRAS2, RPS16, LMAN2, SELP, SERHL2, KLF1, EYA2, RAB21, PIN1, TRIP13, AMIGO2, LGALSL, PNCK, IFIH1, CCDC89, GRIA1, HES3, GIT1, FCRL1, JMJD6, RPS3, DAPL1, VTI1A, SIRPA, FUT1, PTPRF, INMT, ERH, RFC2, CCNE2, PRUNE1, TOX, IL7R, PLGRKT, TRAPPC4, GPN1, MRPS35, ZNHIT6, BAIAP2, INPPL1, GAN, NUDT6, PLP2, CBX4, ST6GALNAC2, PSMB3, CHKA, RERE, DOP1B, PLEKHA5, CHMP1B, PPM1H, PDXK, COX8A, UMPS, MRPL23, IFRD2, CRYBG3, ARID3A, DTX4, SEPHS2, ZFAND3, EPS15, MBOAT1, TENT4B, ANXA4, TNFRSF4, EFTUD2, SPON1, MRPS17, FIGNL1, TYMS, EEIG2, SUV39H1, ZNF620, MAGOHB, CD44, TPPP, YWHAQ, LAMP1, TXNRD1, GTF3C2, DBI, MTMR3, PSMB9, TM9SF1, TSPAN33, DVL1, CEACAM21, TMEM52, TRIM21, MYO9B, H2BC14, DTX3L, ASAP1, SYNGR2, PGBD1, DGCR8, IDH3A, PYGB, PRPF38A, GSPT1, TPGS2, TM6SF1, SLC10A1, SLC35D2, IL10, TEDC1, ATP7B, LIPT1, CDK1, IFRD1, ZMYM4, ZFP37, TTC12, TPBG, FAM131B, PLEK, DDB1, DIS3L2, ENTPD2, PARP2, SNRPA1, EPB41L1, IKZF4, PHPT1, RALGAPB, FAM3C, GLO1, DUSP2, BIN1, APOC4, NUFIP1, CCL1, HOXB1, GAPDHS, ESD, SMYD5, NUP62, LOC728392, PPIL2, FKBP5, EIF2B3, CYP1A1, SCD, CHEK1, MRPL12, NUCB1, CCL5, SLC25A51, CD63, NODAL, TCF19, RC3H1, MTMR7, BCS1L, ICE1, POGLUT2, AGO4, ATP1A3, APP, NFYC, IL6R, GBA1, PSMB10, CYP51A1, QTRT1, ZNF195, PAK5, SPRED2, RS1, EIF2S1, ZBTB8B, PRICKLE2, NOTCH3, ATOSB, CNGA1, STMN1, SLC27A5, GNE, HDAC5, IPO11, SNX17, EIPR1, ARL5A, P2RY14, IPO8, HAL, SMAP2, GPM6B, DNM1, TCEAL1, EXTL3, FASTKD2, CTCF, FOXA2, ENGASE, APOBEC3A, HMG20B, CYP2S1, RAB19, ARHGAP12, TSPAN5, PLCB3, PPM1E, SCFD2, KCNS3, BRD8, RAB37, NUP50, KDELR2, ZDHHC16, TOMM22, MYADM, RP2, WBP1, GALNT3

Column: cir-22-0040_supplementary_tables_s1-s7_suppst1-7.xlsx-Supplementary_Table_S3-Unnamed_170
Caption: Click here for additional data file
Genes (477): KLHDC10, COQ8B, CDK16, MMD, KCTD14, TUBB4A, SLF2, CCDC6, ZFP57, MAST2, NFATC2IP, CXCR4, ECI1, CPLANE1, ATF7IP2, PDHA1, AMACR, RNASE6, SLCO4C1, GK, PAXIP1, RDH11, ARHGAP6, PADI3, MRPL16, CNKSR2, TAF12, SNX5, CYCS, PON3, BPIFA2, NSUN6, SPIC, ATF6, H2AC13, MZF1, KIF18A, PLEKHO1, TERB2, P3H3, SH3BP5L, ITIH1, CELA2A, UTS2R, SPSB1, ANK1, KRABD4, EXOC1, ANGPTL1, ATIC, VAT1L, SLC14A1, EID1, RACGAP1, HCLS1, SBNO2, ENTPD3, CALCRL, STX8, SLC25A18, EMC3, NFRKB, GALNT6, HLA-A, PTK2, FBXO45, ELP3, SLA, FILIP1L, CLK1, ARL1, C12orf43, RTCB, ELK1, TNFRSF9, POLD4, RPS27L, BEND4, ADCY5, NECAP2, TPRA1, TSPAN31, HNRNPM, UBN2, MND1, HADHA, RFLNB, LRP11, MYCBPAP, ZDHHC12, TPX2, PARP11, ZBTB7B, AR, ARAP2, EBNA1BP2, SMO, ILF2, NRIP3, ANLN, FAM163B, MMGT1, IL13RA1, CA13, SERPINB9, INSL6, CD300LB, SHISA5, RIN3, TPRG1L, TCF3, MARVELD1, BUB1, LDHA, PAM, DYRK1B, ZNF813, UFD1, ZSCAN26, WDFY2, SQLE, ITGB3, SWAP70, RGS10, STX6, GPR25, DCLK1, ACTL6A, ADA2, RUNX2, UTP15, GFOD2, PDLIM3, RPP14, RHEBL1, CCNL2, WDR46, TOR1B, ACRV1, GTF2B, DNAJB1, CD82, SNX30, HPSE, SIPA1, CNNM3, CXCR5, IFT80, SERPINH1, PSRC1, F2RL1, NOD1, CRELD2, GALNT17, TOP2B, KYNU, MRPS11, GSTA4, PADI2, IL6ST, P2RX4, TNFAIP6, SYNCRIP, PDPR, UNC119, RPL10, MYO1E, UBE2QL1, MAD2L1BP, NKAIN4, MARCKS, ERCC5, AP1G2, PRKAA2, PRAM1, SLC29A1, DNAJC4, ECT2, MTMR6, RNF149, COPS8, TSHZ3, NCAPG2, ENKD1, PDE4B, ZNF804A, XDH, FAS, CYP51A1, OXT, RPL4, MCM7, CENPA, ORC3, FAM53C, PKIG, TMEM222, TOR1AIP2, PDAP1, PTGER3, SYAP1, ADGRG6, TRAP1, STARD7, ADH1C, SMAD6, SYNJ1, BTBD10, PBX2, PNKD, MNS1, PFN2, ATP10D, LMO2, FGFR3, CD47, TIMP2, NMRK1, TXN2, SKP2, COG6, SLC16A12, CEP41, FMR1, TGM2, PGAP1, KLHL15, ZNF230, CASD1, FMNL3, STIM2, HMBOX1, AAMP, MYEF2, EAPP, PPEF2, FNDC3B, CTLA4, TMEM165, CTNNBIP1, GABARAPL1, SDHAF4, COX11, TBC1D9B, ATP5PF, CEP55, GPS1, EXTL3, ABTB3, MTMR1, FOXL2, ARL4A, MFSD6, TEX13B, VIP, MYC, MRPS7, GADD45B, TUBE1, CREBBP, KLHL35, PSMG3, TGIF2, GZMA, ZNF275, MRPL18, IL21R, RELT, TMED9, CRABP2, SLC25A36, GRK6, ARHGAP45, SGK1, IL7R, GLUD1, NEU3, PRAP1, ARIH1, DNAAF11, MB21D2, ACAP2, GPC1, TGIF1, MSRB3, F5, GTF3C1, RHOF, STRN3, POU2AF1, CDR2, SH2D2A, TCHP, PI4K2B, CSF3R, S1PR3, KIAA0930, PLEKHM2, GRAMD4, TCOF1, ITGA8, SSH3, NDUFC2, MRPL43, CDK1, LRRC25, CNFN, CNOT4, LY75, CA2, RAI1, RIN2, SH2D1A, PCDH10, DCAF12, TFPI2, GML, SUOX, ST3GAL2, TRAPPC14, DLGAP3, UBA2, RYK, POLA1, CNDP2, SEPHS2, ZNF518B, CD86, PGGHG, USF3, MYO1B, CELA3B, SLC6A1, MRM3, VWF, SPACA9, LGALSL, ACTN1, MAS1, CAMTA1, SAMHD1, PITPNC1, CNOT11, JAK2, NUDT22, ATP11A, C1orf52, ZNF592, MRI1, HK2, PYROXD1, SEC62, PRPF31, NR4A3, NDUFS5, LEPR, ZEB1, GABPA, ALS2, PKMYT1, RNF141, ARHGAP21, COL6A2, ITSN1, STUB1, SHMT2, YEATS2, ISG15, SLC25A24, CD93, ELOVL3, MSH2, SHB, LY6E, PILRB, ZNF438, ANAPC7, JAGN1, TM7SF2, TRIM38, TBC1D1, CNOT6L, SLC35B1, RP1L1, C4BPA, IQGAP3, CUBN, SSR2, SERINC3, KLRC2, GDF15, FOSL2, ASPG, DDX3Y, NDUFA1, SCLT1, ARRDC3, RECQL4, TAGLN2, PTMS, DNAJA2, CRTC3, BCL3, CAPN2, SKAP2, BTF3L4, FOXO1, DOLK, FNTB, MARCKSL1, FEM1B, HGSNAT, TMEM127, FAM78A, RABGAP1L, NCAPH2, CPEB1, HLA-B, SRXN1, CAMK2A, IER2, CTSA, TXNDC5, OTUD4, ZNF622, EIF1AX, ZFR2, PIP5K1C, POTEH, RTP3, TMCC1, CYFIP1, TRAIP, SFT2D2, TMED8, BLOC1S5, POLE2, ERGIC3, CDCA3, CSRNP1, CDK13, TRIM65, AK5, PPP4R3B, GLIPR1, CACNB3, LETM2, TNFAIP3, SAMSN1, ANPEP, MAGED1, TXNDC17, NBEAL2, FLYWCH2, ANXA1, IRF2BP1, S100A8, MRPS22, EHD1, RAB8B, GSTT1, FBXW7, RIPOR1, CD2BP2, IDNK, PPM1L, STX3, PEX6, ARHGAP5, ELOVL5, CELA1, GPR146, CD9, TYROBP, SMG6, BCL2L1, SAG

Column: cir-22-0040_supplementary_tables_s1-s7_suppst1-7.xlsx-Supplementary_Table_S3-Unnamed_171
Caption: Click here for additional data file
Genes (485): ETV6, ULK2, ARF4, TAPBP, NDUFS6, KIFAP3, USP29, CREBRF, FOXP1, INPPL1, GATD3, DNAJC5, TLR3, BTN2A1, MIEN1, OR5D18, PPP4R2, SUN5, FCGR2A, PECR, FBXO3, TANC2, DUSP12, HSPA1A, TPM4, SLITRK1, CAB39L, CD70, HMCES, AREG, DUSP22, EN1, ENTREP3, ACSL6, SARAF, PLOD2, GNL3, KDM4C, CITED2, CDKN1A, C4orf36, DDX21, STAG2, RIN3, COX6B1, PEPD, SYCE3, DLST, AP4M1, SLAMF6, CGAS, PACSIN2, TXNDC15, NAB1, POLR1A, HES3, USP53, PSAT1, FAM216A, EDEM1, CSTB, GGCT, R3HDM4, EIF4EBP2, ADI1, ZMYM5, FKBP2, FARP2, MNAT1, AEN, GGPS1, CDK8, N4BP3, RPL5, SMC2, CTSD, RERE, CLMN, PTGER2, CFAP126, PCP2, RANBP1, PAK2, OGFRL1, GPBAR1, TELO2, XPO1, SIRT2, PLSCR1, CDC34, NEUROG3, ARHGEF1, CHRM4, SPIC, ZNF800, PDE8A, ECE1, CWF19L1, GTPBP3, CHGA, GLMN, ALG3, ZCCHC24, SLC3A2, PPCS, PRKD1, KNL1, SSR4, COL6A5, TAF15, TRPC1, PDE7A, PRSS37, LBH, PBX3, HEATR5A, LDLR, CMAS, AKAP8L, RPS19BP1, SHFL, WIPI1, HLA-DOB, ARRDC2, LTB, CHRNA2, NFKBIB, AQP3, CD36, AQP1, EHBP1, PRELID3B, CPEB4, ARHGAP26, INAVA, ZNF182, IL1RAPL1, IFRD2, SERPINA5, UPF3A, ENTPD5, ABHD14B, POLR1D, CYTH2, ANKS4B, PRPSAP2, CARD6, CORO2A, SHB, INSRR, SPTBN1, PLK4, ACADL, FAS, EPSTI1, TSPOAP1, PLEKHO2, TMEM220, C2, TFF3, CD99, TSNAX, ATP2A1, SLX4, CCM2, DNMT1, TREML1, RAP1GAP2, UHMK1, IMPA1, PIP4K2B, SLC11A2, RWDD1, TRIM16, BABAM1, NPM3, ABCG2, INPP5B, FH, KCTD14, HDAC4, MTMR9, CYSRT1, PCDHB12, C1orf159, MBOAT7, DRAM1, MKNK1, INPP5D, FBP1, PPP1R11, SLC4A7, H2AZ1, TMEM138, NHP2, BIN1, CAPN11, RPP25, KRT84, NUCKS1, ORAI1, DHODH, TMEM87B, CCR9, NAMPT, PLA2G7, MAN2A1, SVIL, CCN1, FKBP1B, STRAP, THADA, TACSTD2, ACSS1, FHIP2B, FIGNL1, FAM174B, NEFH, PPP2R3B, NCKAP1, WBP2, SERPINE2, FABP3, EOMES, PKP3, WDR12, CXCL10, TXNDC17, GPT2, GPR34, PPIP5K2, AGPS, CFAP107, MLLT6, TSN, SOD2, CBX1, RNF19B, ANKUB1, POGK, SFXN2, STON2, CECR2, CBFA2T2, SIT1, TMBIM4, LIPT2, PLOD1, CERK, TUBA1B, RGS11, UCK1, RNF167, ATP2A2, RAI2, RABGGTA, PLCXD1, NDUFS1, OVGP1, MAGED2, IFNAR1, MIDN, DIRAS2, UPF3B, PSMD6, AK2, DNPH1, RNF141, PURG, PFDN5, SH3YL1, CD69, RBM17, PKP4, LRBA, LAGE3, STYX, TNFRSF10D, METTL1, ARHGAP19, DPH6, DTX4, UBE3C, ABCC5, MDH2, XIRP1, RESP18, CISD1, TRO, NDUFA3, B4GALNT1, RFC1, CMBL, NCOA5, IFIH1, CHST15, CMTR2, TOMM7, ACVR1B, NIPSNAP3A, SLC28A1, CD8A, UNC45A, PPFIA2, LYN, NR4A1, MMP13, MSC, TYRO3, MYL11, ATM, CDCA5, LRR1, AHR, ADAM9, RPL28, DDHD1, PCMTD1, NACC2, UBE2J1, TUBG1, GLIS3, ZYG11B, SLC22A15, TFRC, PPP1R17, MAPKBP1, TMEM185A, ZNF451, DMAP1, FGD3, LRPPRC, RPL31, FOSB, NINJ1, RPS26, EXOG, TSHZ2, ZNF587, FNTA, MTX1, KIF20A, PGA3, CBFA2T3, MANF, TMEM63A, PPP1R13B, HLCS, SDCBP2, NUDT14, ARID1B, FNDC8, PTHLH, SLC15A4, E2F5, MIS12, UMOD, NOD2, ANK1, CPPED1, MTURN, RNF113A, SNN, MGST1, ATP6AP1, H4C14, ANKRD1, CYP2E1, EYA2, PLEKHH1, PSMA4, GNS, RSAD2, GKAP1, SQOR, BSDC1, VDAC3, C2CD4B, RAMP2, FAM53B, RHCG, SUN1, ZNF217, IFIT2, TMEM258, GNPDA1, COX6C, C15orf62, KLHL20, ZSCAN18, GRIK3, PLSCR3, TIMM22, PTCH1, GATM, SLC25A33, PBXIP1, NEIL1, GNRHR, NUS1, FAM32A, TXLNA, SIPA1L2, GPD2, HSPE1, MPHOSPH9, STAT2, PDE6D, SLAMF7, SH3BGRL, ZC3H7A, ZMYM1, C10orf88, CERS6, THBD, ASPH, ITGB2, ACSL1, ZCCHC8, CSE1L, PPP1R3C, PASK, DSTN, NTRK2, COG1, FANCI, KLHDC7A, PIGT, CASP3, HPS4, CHD7, PLPPR2, NCKAP1L, LIPA, WASL, IDUA, TCERG1, IAH1, FYCO1, TP53BP1, NUP43, NPY1R, STOML1, IL18RAP, TM7SF2, WNT1, ZNF274, NEIL3, CHD9, DOHH, GTPBP10, ARAP3, GLB1, TENT5C, GPR88, CNNM1, FRMD5, CEACAM5, EPHA2, DNAAF1, ENC1, ZWILCH, DGKI, MARCKS, BBIP1, SSRP1, PDSS1, BACE1, CCT4, DESI1, PLCL1, TLE4, LLPH, PHKG1, IHH, FANCM, EMID1, CD274, FAM222B, TIFAB, OR1I1, PSORS1C2, ESF1, MRPL45, BIRC5

Column: cir-22-0040_supplementary_tables_s1-s7_suppst1-7.xlsx-Supplementary_Table_S3-Unnamed_172
Caption: Click here for additional data file
Genes (479): PLA2G2E, SKIL, FSTL5, FTL, SLC39A6, CHMP5, TRIM21, PCK2, MRS2, H2BC5, FASLG, RPL4, SPOCK1, PLA2G12A, ZBTB2, IL4I1, MIGA2, RGS19, FLOT2, IL7R, ITPRID2, LTB, LY86, SEL1L3, NRAP, SETD2, ASAH2, WDR4, PIK3IP1, NDUFS5, RTP3, DEDD2, SELENOH, RRP1B, C1orf50, SND1, BRIP1, HECTD1, UNC45A, HDAC3, PUM3, BYSL, ARID3B, SLC6A18, CD7, ENOX2, ALG2, PGAP6, CNTRL, SNORC, PDLIM7, PIAS4, CD9, FLVCR2, SNAPC1, ARL6, PRDX4, PRELID3A, RPS7, KPTN, CTDSPL, HDHD2, GET3, CTSA, FCRLA, SLC35D3, RPL18, OAS2, MORF4L2, RGS11, XAF1, EOGT, TNIP2, IRS2, CCR5, GTPBP2, CIDEC, EVI2B, AMPD3, SURF1, WDR43, LPXN, RBBP9, DIRAS2, SNX12, SIPA1L3, ZNF790, GABARAPL1, SMARCB1, COQ3, ICAM1, DDX4, TRAT1, RASIP1, SERPINB1, SUN1, ITGB7, CYP11A1, BNIP5, MTMR1, SLAMF1, PRELID2, RBP7, GREM1, GLO1, ATXN7L3B, ZFHX3, SCN1A, NFXL1, PLEKHA5, SLC31A1, CSF2RA, SMAD4, POMK, SORD, DHRS7B, TNRC6A, KIF23, NCAPG, KIR3DL2, NUBPL, IFITM10, SSBP2, EXD2, KNOP1, TCTN3, RAP1GDS1, LSS, ACP6, RNF10, HS3ST3A1, ALDH18A1, YTHDF3, NDUFB5, FBXO36, ZBTB18, OTUD7A, SECISBP2, AMMECR1, PHTF1, SH3D19, ABHD6, COMTD1, VCAM1, CCND2, CEBPZ, TRIM67, IMPDH2, CCNY, SYS1, MID1, HSPA9, ADGRG3, PSEN2, SPINT2, PUS7L, ANAPC5, ADPRM, DDX11, TNFRSF19, EPHA8, GTSE1, METRNL, ERCC5, TP53INP1, SLC35F5, SOD2, TAOK1, DECR1, SLC4A5, SULF2, CDH1, SLC26A1, DUSP9, TLE1, MAP3K2, PTPN13, PKDCC, SYTL2, RPS6KL1, SLC19A2, LRWD1, ANXA5, CASP3, BTLA, PREP, CSF3, ZNF512B, RNF114, RPL3, EYA2, SLC30A5, NLRP12, UMOD, PRKCD, TNFSF9, CDKN2A, PCSK1, RPL37A, TIMM13, LRRC63, SPDL1, ZNF404, FAM8A1, MRPS28, FCGR1A, DIAPH2, TSC22D1, SPIB, SCAMP2, NRDC, PPP2CA, RAB14, NUDCD3, CCT6A, VCAN, MED30, CHAD, PLCD1, AKR1C4, TMCO6, DYRK2, HYDIN, TBC1D16, MTMR4, HRG, CEP135, CSRP2, UBE2E2, EGR2, ZBTB9, CD96, TEX11, PTP4A3, ATP5ME, OSBPL10, TRIP13, TAF7L, SRSF6, HES1, CST7, GGPS1, NDUFB9, NOC3L, COX5A, NDEL1, SIX1, CACNA2D4, MTSS1, GP5, HIPK2, GP9, COX6C, MYH9, CTSG, LDLR, EMC4, CDH11, GZMA, MUC5B, RMND5A, RALA, CHEK1, SBK1, PIK3R3, ANXA6, FOXK2, RBM14, BNIP3L, DTYMK, TMED3, PON2, C3, ADAM17, RRAGD, NOTCH4, VPS36, PRIM1, RALGDS, PSMG4, CLK4, GALNT6, SUN2, ST3GAL4, NUCKS1, RSBN1, CFAP54, PABPC4, ACADM, CCDC28B, KIN, THNSL1, GALR2, MBOAT1, TRIM14, TRAFD1, TAS1R1, NME8, DUSP3, PLA2G15, SPRYD4, SPACA9, NOA1, IDH3A, ARC, IGF2BP2, LUM, FOXP2, CLPTM1L, TLR3, PLSCR1, MYOD1, COMMD3, EXO1, ZNF335, SLC39A14, BZW2, RAB32, NAA50, SRGN, CAMK2N2, CDIP1, DCAF8, NUDT1, SLX9, DNMT1, PACS1, CD83, PDK1, GGACT, ADGRG5, PSMA5, VPS13A, BCL3, FBXL17, RAD51AP1, MAFB, HIF3A, GIGYF1, PCDHB16, PDCD1, MYB, TSG101, PDE2A, SLC25A33, CCRL2, TMED1, NOL8, USP53, HCRT, PSMC5, DAP3, BAG3, COQ2, SNX5, HSPA6, POLR2L, GTF2H4, TRMT1, CSE1L, CXCL3, GCN1, GCLC, DNAJC10, UGCG, RAB19, PPP1R1B, DTX4, CHCHD7, TSLIG2, HYCC1, CFLAR, ZEB2, HCCS, RARRES2, KCNAB1, TBC1D13, PTCD3, ELANE, ARMCX1, AK4, RBP4, C1QA, MCM5, NDUFAB1, PHLDA1, GET1, PDGFA, MGAT3, THOC5, GEM, CHDH, LRPPRC, DESI2, CTBS, RPE, NAGA, RPP14, UCK2, PIK3CA, AANAT, ILRUN, ACAA2, CEBPB, CCNF, TNFSF8, TMEM115, HIRIP3, PAK6, EMILIN2, CD38, LRRC8C, SBSN, ELF4, RAPGEF4, GINS1, PTK2B, SGMS1, GIPC2, SLC25A51, SLC71A2, MAP4, ATP11C, NFE2L3, AFP, WLS, PKM, LAMB2, DENND6A, ASCC3, NR1I2, ZMYND15, ZBP1, JDP2, SPON1, CKB, MTMR7, SLC35A1, MS4A6A, HLA-B, GLOD4, MAFF, SCARB1, AQP8, GZMM, CDC42EP3, RASGRP2, TSHZ3, PPP2R1B, SERPINB6, IKBKG, SEMA3A, RAB29, LIG1, P2RY12, CPA3, SPPL2A, NAB2, CASS4, HPSE, NFRKB, TPD52L1, NOP16, UTP18, PDP2, DNAAF2, DAPL1, SVIL, TMEM108, SPARC, PPME1, MRPL4, CTNS, SALL2, TRO, FANCD2, OR4C3, KRT4, NCKAP5L
